Paper: PMC6763607
Source: Rummagene, which extracts columns of genes from supplementary tables. Genes are given as human symbols even where the study used another organism, and not in the table's order.

Column: Table_1.docx-1-Gene
Caption: purified by GenePharma Company (GenePharma, China). The sequences of these siRNAs were shown in **Supplementary Table S1**  Click here for additional data file
Genes (7): HCN4 HCN1 GAP43 GAPDH TH HCN3 HCN2
